Source: Rummagene, which extracts columns of genes from supplementary tables. Genes are given as human symbols even where the study used another organism, and not in the table's order.

Genes (57): CACNA1F CCDC30 CCL3 CCL3L3 CCNA1 CHML CLDN14 CXCL9 DGKE DHRS2 DKK2 ESM1 FAM90A1 FLRT3 FOXP2 FRG2 GFRA2 GRAMD1C H3C10 H3C7 HBEGF JAKMIP3 KCNAB2 KHDC1 LEUTX MBD3L2 MRAP2 MYB NT5C1B PLA2G5 PNP PPP4R4 PRAMEF1 PRAMEF2 PRAMEF8 RBBP6 RBBP8NL RFPL1 RFPL2 RFPL3 RFPL4B SIAH1 SLC34A2 SNAI1 SNX22 SPINK1 SRSF8 TNFSF14 TNRC6C TRIM43 TRIM48 TRIM49 TRIM63 TRIM64 USP29 ZIM3 ZSCAN4
Column: oncotarget-07-65090-s002.xlsx-DUX4_ONLY-Gene_symbol_db2db
Caption: target genes found in our study were already described previously [12] (Tables 1–4 and **Supplementary Table S1**)

Genes (16): AGMAT CDC6 CDCA7 CFI CLSTN2 COLEC12 HIP1 IL18R1 KRTAP1-5 MCM4 PAQR5 SAPCD2 SSTR1 TNP2 TRAF1 UBR4
Column: oncotarget-07-65090-s002.xlsx-DUX4c_ONLY-Gene_symbol_db2db
Caption: target genes found in our study were already described previously [12] (Tables 1–4 and **Supplementary Table S1**)

Genes (52): ABCA1 AOC3 APOC1 APOE BCL7A CCL2 CCL20 CCN4 CFB CFHR4 CHI3L2 CSF3 CXCL1 CXCL10 CXCL11 CXCL2 CXCL3 CXCL8 CYP21A2 CYTIP DEFB119 DUX3 EFNA1 EGR1 ENDOV FOS FOXO1 GCG HCAR2 HEATR9 HGF HMGA2 KLF15 LSMEM1 MFSD2A MTSS1 NFIL3 NFKBIE NR4A3 PDE4DIP PIM3 PRPH2 PTGDS PTX3 SERPINA3 SLPI TMEM165 TNFAIP2 TNFAIP3 TNFAIP6 YAP1 ZC3H12A
Column: oncotarget-07-65090-s002.xlsx-DUX4_DUX4c-Gene_symbol_db2db
Caption: target genes found in our study were already described previously [12] (Tables 1–4 and **Supplementary Table S1**)

Genes (7): DUX3 IL18R1 KLF15 SLPI TNP2 TRAF1 UBR4
Column: oncotarget-07-65090.nxml--Unnamed_2
Caption: Several transcriptomic studies have been performed on cells overexpressing DUX**4**  Genes differentially expressed in hIMB cells 20 h after DUX4c-plasmid transfectionGeneHPX-2UBR4DUX3KLF15SLPIIL18R1TRAF1TNP2

Paper: PMC5323140
